Gene lists read by software from the paper's tables and supplementary files (Rummagene). Names were converted to human gene symbols, whatever the organism studied; row order is not kept.

Genes (32): CCNB1, CMPK2, CXCL10, CXCL13, CXCL2, CXCL8, CXCL9, CXCR2, DLGAP5, GDA, HERC6, IFI27, IFI44L, IFI6, IFIT1, IRF7, ISG15, KIF20A, MELK, MX1, OAS1, OAS2, OAS3, OASL, PBK, PCLAF, PNP, RSAD2, TTK, TYMP, UPP1, XDH
Column: Table_4.xlsx-Table_S5-name; Table_4.xlsx-Table_S5-shared_name
Caption: IRF7, OAS1, and IFI44L were identified as hub genes with degrees ≥ 10 ( **Table S4**)  Click here for additional data file

Genes (143): A2ML1, ABCA12, ACP3, ADAMDEC1, ADAP2, AIM2, AKR1B10, ALOX12B, AREG, ARSF, BCL2A1, BTC, C5orf46, CCL18, CCL27, CCNB1, CD274, CHI3L2, CLDN8, CMPK2, CNFN, CXCL10, CXCL13, CXCL2, CXCL8, CXCL9, CXCR2, DEFB103A, DEFB103B, DEFB4A, DEFB4B, DEPDC1B, DLGAP5, ELOVL3, EPHB2, FABP7, FCHSD1, FGFBP2, FLVCR2, FOSL1, FOXE1, FUT2, FUT3, GAL, GALNT6, GDA, GDPD3, GJB2, GPR15LG, GZMB, HERC6, HMGCS2, HPSE, HSD11B1, HYAL4, IFI27, IFI44L, IFI6, IFIT1, IGFL1, IL36G, IL36RN, IL37, INA, IRF7, ISG15, KCNJ15, KIF20A, KLHDC7B, KLK10, KLK13, KLK6, KLK9, KRT16, KRT6A, KRT77, KYNU, LCE3D, LCN2, LRG1, LTF, LYPD5, MACROD2, MELK, MSMB, MX1, NETO2, OAS1, OAS2, OAS3, OASL, PAMR1, PBK, PCLAF, PDZK1IP1, PGBD5, PGLYRP4, PI3, PLAT, PM20D1, PNP, PRKCQ, PRSS27, RGS1, RGS20, RSAD2, S100A7A, S100A8, SACK1A, SAMD9, SAMSN1, SCGB2A1, SERPINA1, SERPINB3, SHOC1, SLAMF7, SLC14A1, SLC26A9, SLC5A1, SLC6A14, SLC7A11, SPRR2B, SPRR3, TCN1, TGM1, TGM3, THRSP, TIGAR, TMC5, TMEM86A, TPPP, TTC39A, TTK, TYMP, UPP1, VNN1, WDR72, WIF1, WNT5A, XDH, ZBED2, ZBTB16, ZC3H12A
Column: Table_1.xlsx-Table_S2-Gene_symbol
Caption: were up-regulated and 23 of which were down-regulated ( Figures 1C, D ) ( **Table S1**)  Click here for additional data file

Genes (23): ABCA12, AKR1B10, ALOX12B, AREG, CCNB1, CXCR2, ELOVL3, FOSL1, FUT2, GAL, GALNT6, GDPD3, HMGCS2, HSD11B1, HYAL4, KYNU, PLAT, PNP, PRKCQ, SLC7A11, VNN1, WNT5A, XDH
Column: Table_3.xlsx-Table_S4-geneID; Table_3.xlsx-Table_S4-geneSymbol
Caption: cytokine–cytokine receptor interactions, and the interleukin (IL)-17 signaling pathway ( Figure 2B ) ( **Table S3**)  Click here for additional data file

Paper: PMC9510771
